Gene lists read by software from the paper's tables and supplementary files (Rummagene). Names were converted to human gene symbols, whatever the organism studied; row order is not kept.

Genes (9): TDP1, PCDHGA9, ADPRM, CEP19, ZNF256, ZMAT3, DDIT4, CLEC2D, FANCE
Column: fncel-09-00231.nxml--Gene_symbol
Caption: Table 3 shows the top 3**4**  Top 34 of the highest significantly down-regulated genes in mutDFNA5 transfected HEK293T cellsHRKC5orf13LRAPCLEC2DGUSBL1DTLZSCAN16CTH (1470576)LOC654194SNORD68ZNF205ZNF416LRRC26Hs.537645ATF3 (4780128)ACOT2PCK2

Genes (11): PCK2, ERAP2, NREP, DTL, LRRC26, HRK, ZNF205, ZNF416, CLEC2D, ACOT2, ZSCAN16
Column: fncel-09-00231.nxml--Gene_symbol_1

Paper: PMC4504148
